Paper: PMC4284803
Gene lists read by software from the paper's tables and supplementary files (Rummagene). Names were converted to human gene symbols, whatever the organism studied; row order is not kept.

Column: ncomms6812-s2.xlsx-All-GENE_NAME
Caption: Supplementary Data 1Transcripts differentially expressed upon DNA damage treatment with 5-FU identified by the RNA-seq analysis
Genes (1919): AARS1, AASS, ABCA1, ABCA3, ABCB1, ABHD14B, ABHD17A, ABI3BP, ABR, ABRAXAS1, ABTB3, ACAA2, ACACA, ACACB, ACAD10, ACAP1, ACE, ACER2, ACLY, ACOT11, ACOX2, ACP6, ACSL4, ACSL5, ACTG1, ACVR2A, ACVR2B, ACVRL1, ADAM10, ADAM19, ADAMTS2, ADAMTS6, ADAMTSL5, ADCY7, ADD3, ADGRA3, ADORA2B, ADRA2A, ADRB2, ADRM1, ADSS1, AEBP2, AEN, AFAP1, AFF4, AFG2A, AGL, AGPAT1, AGPAT4, AGPS, AGR2, AHNAK, AJUBA, AK7, AKAP12, AKAP13, AKR1B10, AKR1C3, ALAS2, ALDH3B1, ALDH6A1, ALG10, ALK, ALMS1, ALOX15, ALPK1, ALPK3, ALPL, ALPP, ALX4, AMDHD1, AMER1, AMOT, AMOTL2, AMY2B, ANAPC13, ANK1, ANK3, ANKK1, ANKMY1, ANKRD10, ANKRD18A, ANKRD30BL, ANKRD33B, ANKRD36, ANKRD36B, ANKRD50, ANKRD65, ANKS1A, ANLN, ANO10, ANTXR1, ANXA6, ANXA8, ANXA8L1, AOX1, AP1G1, AP2A1, AP3M2, APEH, APLF, APLP1, APOBEC3B, APOBEC3D, APOLD1, APOO, APTX, AQP1, AREG, ARFGEF1, ARFGEF3, ARFIP1, ARHGAP18, ARHGAP19, ARHGAP26, ARHGAP29, ARHGAP35, ARHGAP45, ARHGEF12, ARHGEF2, ARHGEF4, ARHGEF6, ARID5B, ARK2N, ARL17A, ARL6IP1, ARMH3, ARMH4, ARNT2, ARSD, ASAH2, ASAP2, ASAP3, ASB9, ASIC1, ASNS, ASPDH, ASXL2, ATF2, ATF3, ATF7IP, ATG16L2, ATG4A, ATOH8, ATOX1, ATP11A, ATP12A, ATP13A3, ATP2A3, ATP2B4, ATP5F1A, ATP5F1E, ATP6V0A2, ATP6V0C, ATP6V1B1, ATP8B3, ATP9A, ATRNL1, ATXN10, AURKA, AURKB, AVPI1, B3GALT6, BACH1, BAG1, BAG6, BAMBI, BANP, BAX, BAZ1B, BBC3, BBS2, BBS9, BCAP29, BCKDHB, BCL7B, BCL7C, BCLAF3, BDP1, BEAN1, BET1L, BFSP1, BICRAL, BIRC6, BLCAP, BLK, BLOC1S2, BLTP2, BLTP3A, BMF, BMX, BNIP3L, BORCS7, BPHL, BPTF, BRAF, BRPF3, BRWD1, BRWD3, BSN, BSPRY, BTBD16, BTBD19, BTBD2, BTC, BTG2, BTG3, BTN1A1, BTN2A2, BTN3A2, BUB1, BUB1B, C11orf24, C12orf75, C14orf132, C15orf61, C16orf86, C16orf95, C17orf107, C19orf33, C1QTNF2, C1RL, C1S, C1orf21, C1orf50, C2CD5, C2orf66, C2orf78, C2orf81, C3orf52, C4orf33, C5orf63, C6orf141, C6orf89, CA8, CABIN1, CACNA2D2, CACNA2D4, CADPS2, CAMSAP1, CAPN5, CAPS2, CARD9, CARM1, CARMIL1, CARMIL3, CARS1, CASP6, CAT, CATSPERB, CATSPERT, CAV1, CAVIN3, CBFA2T3, CBLB, CBX5, CBX6, CBY1, CCDC144A, CCDC149, CCDC171, CCDC200, CCDC62, CCDC69, CCDC77, CCDC85A, CCDC86, CCDC88A, CCDC92, CCN1, CCN2, CCNB1, CCNB2, CCNB3, CCNE1, CCNE2, CCNG2, CCNL1, CCT6B, CD163L1, CD4, CD82, CD83, CDC123, CDC20, CDC25B, CDC27, CDC42BPA, CDC42BPB, CDC73, CDCA2, CDH3, CDHR2, CDHR5, CDK12, CDK18, CDK19, CDK5RAP2, CDKL1, CDKL5, CDKN1A, CDKN2AIP, CDKN3, CDT1, CECR2, CENPE, CENPF, CENPQ, CEP162, CEP164, CEP192, CEP295, CEP70, CEPT1, CERK, CERS1, CFAP263, CFAP418, CFAP77, CFLAR, CGB7, CGNL1, CHCHD6, CHD5, CHD6, CHD8, CHST13, CHTOP, CIMIP6, CIT, CKAP2, CKAP5, CLASP1, CLCF1, CLDN11, CLDN2, CLIP4, CLK4, CLMB, CLN8, CLP1, CLTB, CLTC, CLUL1, CMTM3, CNGA4, CNGB3, CNN1, CNOT1, CNOT6, CNTN1, CNTNAP2, CNTNAP3B, COA4, COBLL1, COL23A1, COL4A1, COL4A3, COL4A5, COL4A6, COMMD4, COPG1, COPG2, COQ10B, COQ8A, CORIN, CORO2A, COTL1, CPA4, CPD, CPED1, CPM, CPNE2, CPOX, CPS1, CPT1C, CR2, CRADD, CREB3L2, CREB3L4, CRTC1, CRY1, CRYBG3, CRYL1, CRYZ, CSRP2, CST6, CST7, CTF1, CTH, CTHRC1, CTNNAL1, CTPS1, CTR9, CTSH, CUEDC1, CUTC, CXCL8, CXCR2, CXXC4, CYB5B, CYP24A1, CYP2C19, CYP2U1, CYP4F3, CYRIA, CYS1, DBH, DCAF11, DCAF4L1, DCBLD1, DCDC1, DCLK1, DCLRE1A, DCP2, DDIAS, DDIT4L, DDX46, DDX55, DECR1, DENND3, DENND4C, DENND5B, DEPDC1B, DEPTOR, DGAT2, DGKH, DHRS2, DHRS3, DHTKD1, DHX15, DIXDC1, DKK1, DLG2, DLG3, DLGAP5, DMXL2, DNAAF3, DNAH1, DNAH12, DNAJB14, DNAJB9, DNAJC12, DNAJC13, DNAJC15, DNAJC25, DNM1, DNMT1, DNTTIP1, DOC2B, DOCK1, DOCK5, DOCK7, DOCK9, DOK1, DOK7, DOP1B, DPAGT1, DPH5, DPP4, DPYSL2, DRAM1, DRAP1, DRC1, DRC11, DRC8, DSP, DST, DTNA, DTX4, DUSP1, DUSP14, DUSP2, DUSP22, DUSP5, DUSP7, DUT, DYNC2I1, DZIP1L, DZIP3, E2F7, EBF2, EBI3, EBNA1BP2, ECPAS, ECT2, ECT2L, EDAR, EDEM1, EDEM2, EDEM3, EDN1, EEF1A1, EEF1A2, EEFSEC, EEIG2, EFCAB11, EFCAB3, EFHD1, EFNB1, EFR3A, EFR3B, EGLN2, EGR2, EGR3, EHBP1, EHBP1L1, EHMT1, EIF3A, EIF4A3, EIF4E3, ELAC2, ELAPOR1, ELAPOR2, ELK3, ELK4, ELMO3, ELOC, EMILIN1, EML2, EML4, EMP1, ENPP1, ENTREP2, EP300, EPB41L4A, EPB41L5, EPHA2, EPHB2, EPHX2, EPN3, EPOP, EPS8L2, ERBIN, ERC1, ERCC1, ERI1, ERVK3-1, ESRP1, ESRRB, ETV1, ETV5, EVA1A, EXD3, EXOC4, EXOC6B, EXOSC10, EXPH5, EXTL3, F3, FAABTP, FADS1, FADS3, FAM110A, FAM111A, FAM114A1, FAM120B, FAM149B1, FAM161A, FAM167A, FAM174A, FAM20C, FAM227A, FAM227B, FAM228B, FAM234A, FAM25C, FAM81A, FANCL, FARP1, FARP2, FAS, FAT1, FAT2, FAT4, FAXC, FBXL18, FBXO15, FBXO16, FBXO3, FBXW4, FBXW7, FCGR2A, FCGR3A, FCGRT, FDXR, FER1L5, FGF1, FHL2, FHOD3, FIBCD1, FIG4, FIP1L1, FKBP3, FKBP5, FKRP, FLNB, FNBP1L, FNDC10, FOCAD, FOSL1, FOXC1, FOXD1, FOXO6, FOXP1, FRAS1, FRMD6, FRMPD1, FRY, FRYL, FSD1L, FSTL3, FTCD, FXN, FXYD5, FYCO1, FZD4, GAB2, GADD45A, GADD45B, GAL, GAL3ST3, GALNT12, GALNT5, GALNT9, GAR1, GAREM1, GARIN1A, GAS2L3, GASK1B, GATD3, GCA, GCN1, GDF15, GET4, GGA3, GIPC2, GJB3, GJB4, GK, GLCE, GLG1, GLI1, GLI2, GLRX, GLTP, GNAI1, GNAS, GNAZ, GNB1L, GNG7, GOLGA3, GPATCH2L, GPATCH8, GPC1, GPD2, GPR161, GPR20, GPR3, GPR87, GPRIN2, GPRIN3, GPSM2, GPX1, GPX3, GRAMD2B, GRAP2, GREB1, GRHL3, GRIN2B, GRIN3B, GRIP1, GRIPAP1, GSTZ1, GTF2A2, GTF2IRD1, GTPBP3, GXYLT2, H1-0, H1-10, H2AC25, H3C1, H3C12, H6PD, HABP4, HBEGF, HCAR1, HDAC4, HDAC6, HEATR1, HEATR5A, HECTD3, HECW2, HELZ, HEPH, HERC1, HERC2, HES2, HEXD, HEYL, HFE, HFM1, HGSNAT, HHEX, HIBADH, HIBCH, HIGD1B, HIP1, HIPK2, HIVEP1, HIVEP3, HK2, HKDC1, HLTF, HMBOX1, HMCN1, HMG20B, HMGB2, HMGCL, HMGN3, HMMR, HMOX2, HNRNPA1L3, HNRNPH1, HNRNPLL, HOMER2, HOOK2, HOXA3, HOXB2, HOXB3, HOXC4, HPRT1, HPS3, HRAS, HS1BP3, HS3ST1, HS6ST1, HS6ST3, HSD11B1L, HSD17B12, HSF2BP, HSP90AA1, HSPA4L, HSPE1-MOB4, HTR1B, HUWE1, IARS1, ICAM1, ICE2, ICOSLG, ID2, IDH1, IDH2, IER3, IER5, IFFO1, IFFO2, IFITM3, IFT140, IFT172, IFT74, IFT80, IFT81, IFTAP, IGF2R, IGFBP3, IGFBP5, IGFL2, IGSF3, IKBIP, IKBKG, IL10RA, IL12A, IL17RA, IL17RD, IL40, IMMP1L, IMMP2L, IMPA2, IMPG1, ING4, INKA1, INO80, INPP5F, INTS2, INTS3, INTS4, INTU, IPO9, IQCJ-SCHIP1, IQCN, IQGAP1, IQGAP2, IQSEC1, IRS2, ISG15, ISX, ITCH, ITFG2, ITGA1, ITGA2, ITGAV, ITGB3BP, ITGB4, ITIH6, ITPR2, ITPR3, ITPRIP, IVNS1ABP, IWS1, JAM3, JMJD6, JMY, JPH3, JPT1, JUN, JUNB, JUP, KALRN, KANK1, KAT6A, KAT6B, KBTBD11, KBTBD3, KCND3, KCNE4, KCNIP3, KCNMB2, KCNMB4, KCNN3, KCNQ1, KCNS1, KCNS3, KCTD19, KDM1B, KDM3A, KDM3B, KDM7A, KIAA0319L, KIAA0825, KIAA1217, KIF11, KIF13B, KIF14, KIF15, KIF16B, KIF18A, KIF1B, KIF20A, KIF20B, KIF21B, KIF26B, KIF3C, KIF5A, KIF7, KLC4, KLF12, KLF7, KLHDC7A, KLHL22, KLHL24, KLHL29, KLHL30, KMT2A, KMT2C, KNL1, KREMEN1, KRT13, KRT14, KRT15, KRT16, KRT18, KRT19, KRT222, KRT34, KRT5, KRT6A, KRT7, KRT8, KRT81, KRTAP3-1, KSR2, KTN1, LACTB, LAMA2, LAMB3, LANCL1, LAP3, LASP1NB, LATS2, LBH, LCE1E, LCP1, LDLRAD1, LETM1, LGI3, LGI4, LHFPL7, LHPP, LHX2, LHX5, LIFR, LIN7C, LIPC, LIX1L, LLGL1, LMF1, LMNA, LMO2, LMTK2, LONRF1, LONRF2, LOX, LOXL2, LPP, LRAT, LRBA, LRP1B, LRP3, LRP4, LRP5, LRP6, LRRC4B, LRRC71, LRRCC1, LRRIQ1, LSM12, LSM7, LSMEM1, LSMEM2, LTBP1, LTO1, LVRN, LY96, LYAR, LYSMD2, LZTS1, MACC1, MACF1, MAD1L1, MAD2L1BP, MAFF, MAGEA3, MAGI1, MAML1, MAML2, MAN1A1, MAN1A2, MAN1C1, MANF, MAP1A, MAP1B, MAP2K3, MAP2K4, MAP3K1, MAP3K19, MAP4K4, MAP7D2, MAPK4, MAPT, MARCHF1, MARCHF3, MARCKS, MBLAC2, MBNL3, MBTD1, MCCC1, MCCC2, MCF2, MCF2L, MDFI, MDH1B, MDM2, MDM4, MDN1, MED10, MED12, MED13, MED13L, MED18, MED4, MEGF11, MEGF8, MELK, MET, METAP1, METRNL, METTL6, MEX3A, MFAP3, MFSD2A, MFSD6, MGAM, MIB1, MICALL1, MISP, MKI67, MKLN1, MLF1, MLLT3, MMEL1, MMP28, MMUT, MN1, MNX1, MORC4, MORN1, MOXD1, MPND, MPP1, MPP2, MPP7, MRAS, MRPL23, MRPL33, MRPL36, MRPL47, MRPS22, MRPS23, MRTFB, MSANTD2, MSRA, MSRB2, MSX1, MT2A, MTLN, MTMR6, MTMR7, MTR, MUC12, MUC20, MVB12A, MYCBP2, MYCL, MYEOV, MYH10, MYL2, MYL9, MYO10, MYO15A, MYO1C, MYO5C, MYOF, MYOM3, N4BP2L1, NAA15, NAALAD2, NAB2, NACC2, NADK2, NAE1, NAV1, NAV2, NBAS, NBEA, NBEAL1, NBPF11, NCAM1, NCAPD3, NCEH1, NCKAP1L, NCOA2, NCOR2, NDRG3, NDUFA10, NDUFAB1, NDUFAF6, NDUFAF8, NDUFC2, NEB, NECAB3, NECAP1, NECTIN3, NECTIN4, NEIL3, NEK10, NEK2, NENF, NEO1, NES, NEURL1B, NEXN, NFE2L2, NFIB, NFKBIB, NHS, NIBAN1, NID1, NINJ1, NINL, NIPBL, NIPSNAP2, NKX1-2, NLN, NME1, NME1-NME2, NME9, NOCT, NOL12, NOP16, NOPCHAP1, NOSIP, NOTCH3, NOTCH4, NPIPB11, NPIPB8, NPM1, NPPC, NPRL3, NPTXR, NR1H2, NR2F2, NR2F6, NR3C2, NRG1, NRIP1, NSD2, NSL1, NSMCE1, NT5DC2, NTAQ1, NTN5, NTSR1, NUAK2, NUDCD3, NUDT16L1, NUDT18, NUF2, NUP153, NXPH2, NXT1, OARD1, OBSCN, ODF2, OGFOD3, OGT, OLFM2, OLFML2A, ORC6, OSBPL3, OSBPL8, OSBPL9, OSGIN1, OTUD7A, OVOL1, PABPC1, PACS1, PACSIN1, PADI3, PAH, PAIP2B, PALM, PANK1, PAPLN, PAQR8, PARD6B, PARD6G, PARP4, PARP8, PARVB, PBX1, PBXIP1, PCDH1, PCDHAC1, PCDHGA2, PCGF1, PCK2, PCLO, PCNA, PCTP, PCYT2, PDCD2L, PDCD4, PDCD5, PDE11A, PDE2A, PDE4DIP, PDE6D, PDE8A, PDE9A, PDGFA, PDHX, PDK1, PDK2, PDK3, PDK4, PDP1, PDPK1, PDRG1, PDS5B, PDZD2, PEA15, PECR, PEG10, PELI2, PER1, PEX5, PFKFB4, PGAP1, PGF, PGM1, PGM2, PGM2L1, PGM5, PHF19, PHF3, PHF6, PHGDH, PHIP, PHLDA2, PHLDA3, PI4K2B, PID1, PIEZO1, PIF1, PIGF, PIK3C2A, PIKFYVE, PIM1, PIM3, PIN4, PKD2L2, PKN1, PKP2, PLAUR, PLCB1, PLCB3, PLCB4, PLCD1, PLCE1, PLCG2, PLCH1, PLCL2, PLCXD2, PLD1, PLD2, PLD6, PLEKHA7, PLEKHB2, PLEKHF1, PLEKHG4B, PLEKHH1, PLK2, PLK3, PLK4, PLOD1, PLS1, PLSCR2, PLXNA2, PLXNB2, PLXNB3, PLXND1, PMAIP1, PNKD, PNMA2, PNP, PNPT1, POC1A, POF1B, POLA1, POLH, POLR2H, POLR3K, POLRMT, POM121C, POMK, POMP, POU2F1, POU6F1, PP2D1, PPARA, PPARG, PPFIA1, PPFIA4, PPM1D, PPM1E, PPM1M, PPOX, PPP1R12A, PPP1R14B, PPP1R1A, PPP1R26, PPP1R8, PPP2CB, PPP3CA, PPP4R4, PPP6R3, PRDM1, PRDM16, PRDM8, PREX1, PRKAB2, PRKAR1A, PRKAR2B, PRKCZ, PRKD3, PRKDC, PROC, PROCR, PRPS2, PRR11, PRR14L, PRR4, PRR5-ARHGAP8, PRRC2B, PRRG4, PRSS12, PRSS16, PSD3, PSMB1, PSMB9, PSMC1, PSMC4, PSME3IP1, PSMG3, PSPC1, PSRC1, PSTPIP2, PTAFR, PTCH2, PTCHD4, PTGER4, PTGR1, PTMS, PTPN11, PTPN23, PTPRB, PTPRU, PTTG1, PYGL, QSER1, R3HDM2, R3HDM4, RAB11FIP4, RAB21, RAB26, RAB37, RAB5IF, RABGAP1L, RACGAP1, RAD21, RADIL, RAET1L, RAG1, RALGAPA1, RALGAPA2, RALY, RANBP2, RAPGEF2, RARA, RASA1, RASGRP2, RASGRP4, RASSF2, RASSF7, RBBP8NL, RBL2, RBM14, RBM38, RBM47, RBMS2, RCAN2, RCAN3, RCBTB1, RDX, REEP6, RELT, RERG, RET, REV3L, RFK, RFTN2, RFX3, RGCC, RGMA, RGPD3, RGS16, RGS2, RHOBTB3, RHOD, RIC3, RICTOR, RIF1, RIMKLA, RINL, RIPPLY1, RNASE4, RND3, RNF111, RNF145, RNF169, RNF19B, RNF20, RNF213, RNF220, RNF39, RNF5, ROCK1, ROCK2, ROGDI, ROPN1B, RORC, RPL13A, RPL22L1, RPL28, RPL35, RPL37A, RPL38, RPP14, RPS10-NUDT3, RPS19BP1, RPS27L, RPS6KA2, RPS6KL1, RPS9, RRM2, RRN3, RSPH3, RTN2, RUMY1, RUMY2, RUMY4, RUVBL1, S100A10, S100A11, S100A2, SACK1D, SACK1F, SACK1H, SALL4, SAMD13, SAMD9, SASH1, SATB1, SBDS, SCAF11, SCAND3, SCD, SCD5, SCLT1, SCN5A, SCTR, SCUBE1, SDAD1, SDC3, SDC4, SDF2, SDHD, SEC14L1, SEC23A, SEC23IP, SEC24B, SECISBP2L, SECTM1, SEL1L, SELENOP, SEMA3D, SEMA4D, SEMA4G, SEMA6C, SERP1, SERPINA5, SERPINB12, SERPINB5, SERPINB6, SERPINC1, SERPINE1, SERTAD1, SESN1, SESN2, SESN3, SESTD1, SETD2, SETD5, SETD7, SETX, SFI1, SFN, SGO2, SH2D3A, SH3BP2, SH3PXD2A, SH3PXD2B, SH3RF2, SHANK2, SHISAL2A, SHPRH, SHROOM3, SHTN1, SIK1, SIMC1, SIRT5, SIRT7, SKAP2, SKI, SLC17A9, SLC1A1, SLC20A2, SLC22A4, SLC25A1, SLC25A10, SLC25A33, SLC25A43, SLC25A53, SLC26A3, SLC26A7, SLC27A5, SLC2A1, SLC30A1, SLC35F3, SLC38A10, SLC38A7, SLC38A9, SLC39A10, SLC3A2, SLC44A1, SLC44A2, SLC4A2, SLC4A8, SLC5A1, SLC66A3, SLC7A11, SLC7A7, SLC7A8, SLC9A8, SLC9A9, SLC9D1, SLCO1B1, SLCO4A1, SLCO5A1, SLFN5, SLIRP, SLPI, SLX9, SMAD5, SMARCA2, SMARCC1, SMC3, SMCHD1, SMG1, SMG5, SMG7, SMIM1, SMIM12, SMIM14, SMNDC1, SMOX, SNAI2, SNED1, SNRNP70, SNRPA, SNRPF, SOCS2, SOCS3, SORCS2, SOX4, SPAG5, SPAG6, SPARC, SPATA21, SPC24, SPC25, SPDYA, SPEN, SPG11, SPG7, SPMAP2L, SPMIP3, SPRN, SPSB4, SPTBN1, SPTLC2, SQOR, SRBD1, SRCIN1, SRGAP2B, SRGAP3, SRL, SRPRB, SRRM3, SRXN1, SS18L2, SSBP2, SSH3, SSU72, ST3GAL4, ST3GAL5, ST6GALNAC3, STAG2, STARD8, STAT4, STAU2, STIMATE-MUSTN1, STK32C, STOML1, STOX1, STPG3, STRBP, STRC, STRIP1, STRN, STX11, STX4, STXBP1, STXBP2, STXBP5L, SUGT1, SURF2, SUSD2, SUSD6, SV2C, SYNE1, SYNE2, SYNE3, SYNGR1, SYNM, SYNPO, SYNPO2, SYTL1, SYTL3, SYTL5, TACC2, TACC3, TACR3, TACSTD2, TAF1, TAF13, TAF15, TAF1L, TAF3, TAF4, TAF7L, TAGLN, TANC2, TAOK1, TATDN1, TAX1BP1, TBATA, TBC1D16, TBC1D22A, TBC1D7, TBR1, TBX18, TBX19, TBXAS1, TCEAL9, TCF19, TCF20, TCP11L2, TDRD7, TDRKH, TEAD2, TECPR2, TEKT2, TENM3, TENM4, TENT5A, TEP1, TF, TFB2M, TFPI, TFRC, TGFB2, THBS1, THBS3, THOC3, THSD4, THSD7B, THYN1, TIA1, TIAM1, TIGAR, TIMELESS, TIMM10B, TIMM13, TIPE1, TJP3, TLCD2, TLCD4, TLE6, TLK2, TLN2, TLR5, TM2D3, TMCO1, TMEM106A, TMEM11, TMEM132B, TMEM135, TMEM138, TMEM144, TMEM169, TMEM187, TMEM201, TMEM209, TMEM217, TMEM220, TMEM236, TMEM237, TMEM266, TMEM37, TMEM39A, TMEM51, TMEM70, TMOD2, TMT1A, TMTC1, TMTC4, TMX4, TNFRSF10B, TNFRSF10D, TNFRSF13C, TNFSF9, TNIK, TNIP1, TNNC1, TNNI2, TNPO3, TNRC6B, TNS3, TNXB, TOP2A, TOP2B, TOP6BL, TOPBP1, TOR1AIP1, TOR3A, TOR4A, TP53BP1, TP53I3, TP73, TPGS2, TPM2, TPM4, TPP2, TPR, TPX2, TRABD2A, TRAF4, TRAP1, TRAPPC12, TRAPPC8, TRAPPC9, TRIAP1, TRIM11, TRIM33, TRIM35, TRIM5, TRIM69, TRIM8, TRIML2, TRIO, TRIOBP, TRMT61A, TRO, TRPC3, TRPC5OS, TRPM2, TRPM7, TRRAP, TRUB2, TSC22D1, TSC22D2, TSPAN15, TSPAN6, TSPAN7, TTC5, TTK, TTLL1, TTLL6, TTLL7, TUBA1A, TUBB4A, TUSC2, TUT7, TVP23C-CDRT4, TWIST1, TXNL4A, TXNRD3, TYW3, U2AF1, UBALD2, UBAP2, UBAP2L, UBE2L6, UBE2N, UBR1, UBR3, UBR4, UBR5, UGGT1, UIMC1, ULBP2, UNC13A, UNC13B, UNC45B, UPK2, UQCC4, URB2, USF3, USH1C, USO1, USP13, USP25, USP32, USP34, USP9X, UST, UTP20, UXS1, VANGL2, VAPB, VASH2, VASN, VAX2, VBP1, VCL, VEGFD, VHLL, VIM, VOPP1, VPS11, VPS13B, VPS13C, VPS13D, VPS28, VPS35, VPS4B, VPS8, VRK1, VSIR, VWA5A, VWA8, WASHC3, WDHD1, WDR31, WDR72, WDR81, WDTC1, WIPF3, WNT10B, WNT4, WNT9A, WRN, WWC3, XPO4, XPR1, XRCC1, XRN1, XXYLT1, XYLB, XYLT1, YAE1, YPEL1, YPEL5, YRDC, YTHDC2, ZBED2, ZBTB35, ZBTB40, ZC2HC1A, ZC3H11B, ZC3H12D, ZC3H6, ZCCHC12, ZCCHC24, ZCWPW2, ZDHHC21, ZDHHC7, ZFAND1, ZFAND2A, ZFAND3, ZFC3H1, ZFP14, ZFP36L2, ZFP90, ZFPL1, ZKSCAN8, ZMAT1, ZMIZ1, ZMYM3, ZMYM4, ZMYND19, ZNF106, ZNF133, ZNF143, ZNF155, ZNF165, ZNF195, ZNF280D, ZNF292, ZNF362, ZNF367, ZNF385C, ZNF398, ZNF425, ZNF441, ZNF445, ZNF460, ZNF462, ZNF512B, ZNF593, ZNF599, ZNF608, ZNF703, ZNF704, ZNF707, ZNF709, ZNF721, ZNF747, ZNF763, ZNF804A, ZNF839, ZNF846, ZNF865, ZP3, ZSCAN5A, ZWINT, ZZEF1

Column: ncomms6812-s4.xlsx-0H-Gene_name
Caption: Supplementary Data 3Protein-coding genes with at least one transcript differentially expressed and bound by p53
Genes (23): AEN, BAX, BBC3, BTG3, CCDC200, CDC27, CDKN1A, COL23A1, ECT2, GDF15, GPX1, HSPA4L, ICAM1, MAP4K4, MRPL23, PHLDA3, PLK2, PLK3, REV3L, RPS27L, SPC25, TRIAP1, UNC45B

Column: ncomms6812-s4.xlsx-12H-Gene_name
Caption: Supplementary Data 3Protein-coding genes with at least one transcript differentially expressed and bound by p53
Genes (58): ADRB2, AEN, ANKRD18A, BAX, BBC3, BBS2, BTG3, CCDC200, CD4, CDC27, CDKN1A, CHTOP, COL23A1, CYP4F3, DHRS2, DHRS3, EBI3, ECT2, FOSL1, GADD45A, GDF15, GPR87, GPX1, GTF2A2, GTPBP3, HMGCL, HSPA4L, ICAM1, LMTK2, MAP3K1, MAP4K4, MDM2, MDM4, MPP7, NDUFAF8, NEURL1B, PGF, PHLDA3, PLK2, PLK3, PLXNB2, PSTPIP2, REV3L, RPS27L, S100A2, SDC4, SERPINB5, SFN, SHANK2, SLC25A33, SLC30A1, SUGT1, TANC2, TNFRSF10D, TRIAP1, TRIM35, UNC45B, ZC3H12D

Column: ncomms6812-s7.xlsx-Hoja1-Gene_name
Caption: Supplementary Data 6Genes differentially expressed bound by p53 in human and murine cells
Genes (38): ADRB2, AEN, BAX, BBC3, BBS2, CDKN1A, COL23A1, DHRS3, ECT2, FOSL1, GADD45A, GDF15, GPX1, HMGCL, HSPA4L, ICAM1, MAP3K1, MAP4K4, MDM2, MDM4, MPP7, NDUFAF8, PGF, PHLDA3, PLK2, PLXNB2, PSTPIP2, REV3L, RPS27L, S100A2, SDC4, SERPINB5, SHANK2, SLC30A1, SUGT1, TANC2, TRIAP1, TRIM35

Column: ncomms6812-s9.xlsx-Hoja1-RNA-Seq_andPR-lncRNA-1
Caption: Supplementary Data 8Genes differentially expressed upon DNA damage (RNA-seq analysis) and affected by PR-lncRNA-1 or PR-lncRNA-10 inhibition
Genes (62): ACP6, ACSL5, AKR1B10, BCKDHB, BIRC6, CCDC144A, CCDC62, CD82, CFAP263, CORIN, DCAF4L1, DDX46, DOCK5, DPP4, EBNA1BP2, EML4, EPN3, FARP2, FOCAD, FSTL3, GADD45A, GOLGA3, H1-0, HES2, JMJD6, KAT6B, LPP, LRBA, LVRN, MAGI1, MCCC2, MED10, MYOF, NBAS, NBPF11, NCAPD3, NEB, PABPC1, PDK1, POLA1, PTMS, RABGAP1L, RBM47, REV3L, RSPH3, SERPINB5, SERPINB6, SLC17A9, SLC7A11, SPDYA, TBR1, TGFB2, TMEM236, TNFRSF10D, TP53I3, TRAPPC9, TRIML2, TRIO, TRIOBP, TRPM7, USP34, ZFAND3

Column: ncomms6812-s9.xlsx-Hoja1-RNA-Seq_and_PR-lncRNA-10
Caption: Supplementary Data 8Genes differentially expressed upon DNA damage (RNA-seq analysis) and affected by PR-lncRNA-1 or PR-lncRNA-10 inhibition
Genes (102): ACSL5, AEN, AFG2A, AKR1B10, ANKRD33B, ATF3, BIRC6, BSPRY, C19orf33, CARMIL1, CCDC62, CD82, CDC20, CDC73, CDH3, CDKN1A, CXCL8, DCAF4L1, DCBLD1, DOCK5, DPYSL2, DUSP1, DZIP3, EBNA1BP2, EPN3, EPS8L2, FARP2, FAS, FDXR, FSTL3, GADD45A, GADD45B, GALNT5, GAS2L3, GATD3, GDF15, GOLGA3, GRHL3, H1-0, H2AC25, H3C1, HERC1, HES2, HIP1, IDH2, INO80, ITGB4, JMJD6, JUN, JUNB, LAMB3, LVRN, MAML2, MAN1A1, MAP7D2, MED10, MRTFB, NBAS, NBPF11, NEB, NEK2, NEXN, NINJ1, NSMCE1, OSBPL3, PABPC1, PACS1, PCDH1, PLCB3, PSTPIP2, RAB21, RABGAP1L, RCAN3, REV3L, RUMY2, RUMY4, SCD, SECTM1, SERPINB5, SERPINB6, SH3PXD2B, SLC44A2, SLC7A11, SRGAP2B, SSU72, TAF1, TBR1, TGFB2, TNPO3, TP53I3, TRAP1, TRIAP1, TRIOBP, UBE2L6, UIMC1, UNC13A, USP34, YRDC, ZFP90, ZNF445, ZNF462, ZNF721
